Paper: PMC12514780
Source: Rummagene, which extracts columns of genes from supplementary tables. Genes are given as human symbols even where the study used another organism, and not in the table's order.

Column: biol-2025-1173.nxml-Table_1-Gene_symbol
Genes (13): CDCA3, TTC8, SLC7A5, ZNF695, MYBL2, SKA3, ANLN, DTL, SPC25, KIF20A, PLCH1, RAD54L, TTK
